Paper: PMC7526547
Gene lists read by software from the paper's tables and supplementary files (Rummagene). Names were converted to human gene symbols, whatever the organism studied; row order is not kept.

Column: jciinsight-5-141115-s122.xlsx-Lists_of_gene_signature-Unnamed_5
Caption: Supplemental Table 2
Genes (389): A2M, ABCA1, ABCG1, ABCG2, ABLIM3, ACE, ACOT4, ACP2, ACSM5, ACTRT3, ACVRL1, ADORA3, ADTRP, ALDH1A1, ALDH7A1, ANK2, ANKH, ANKRD29, ANLN, ANOS1, APBA1, APOC1, APOE, ARG2, ARHGAP20, ARMC9, ARSK, ASAH1, ASAP2, ASPM, ATP1B1, ATP8B1, AURKB, B3GNT7, BBOF1, BHLHE41, BIRC5, BUB1, BUB1B, C1QA, C1QB, C1QC, C1orf54, C2, CABLES1, CABP4, CADM1, CARD14, CBR3, CCDC34, CCL13, CCL18, CCL23, CCNA2, CCNB1, CCNB2, CCND1, CCNE2, CD209, CD276, CD28, CD59, CD81, CDC20, CDC45, CDCA2, CDCA5, CDCA7L, CDCA8, CDK1, CDKN3, CDT1, CEACAM1, CELSR1, CENPF, CEP55, CES3, CHST7, CIT, CKAP2L, CKS1B, CLIC2, CLSPN, CMBL, CNGA1, CNRIP1, COLEC12, CREG1, CRYBB1, CTDSPL, CTSB, CTSD, CTSF, CTSL, CXADR, CYB561, CYB5A, CYBRD1, CYFIP1, CYP19A1, DAB2, DEPDC1, DEPDC1B, DISP1, DLGAP5, DNAJC28, DNAJC5B, DTL, E2F1, E2F7, ECM1, EDA, EGFL7, EMP1, ENPP2, ENPP4, EPAS1, EPB41L2, EPDR1, EPHX1, ESCO2, EXO1, EXTL2, EYA2, FABP3, FAM111B, FAM229B, FARP1, FBLN5, FCGBP, FGD5, FMNL2, FN1, FOLR2, FOXC1, FOXM1, FRMD4A, FSCN1, FTL, GAL3ST4, GATM, GGTA1, GINS1, GINS2, GLDN, GNG12, GPNMB, GPR155, GPR34, GPR82, GPX3, GRIN2C, GSDMC, GTSE1, H1-1, H1-5, H2AC11, H2AC12, H2AC13, H2AC14, H2AC16, H2AC17, H2AC4, H2AC8, H2BC11, H2BC13, H2BC14, H2BC17, H2BC3, H2BC9, H3C10, H3C11, H3C12, H3C2, H3C3, H3C4, H3C7, H3C8, H4C1, H4C13, H4C9, HACD3, HAMP, HJURP, HMMR, HMOX1, HPGDS, HSD11B1, HSD17B14, HSD3B7, HSPB1, IDH1, IFI27, IGF2BP3, IGSF10, IKZF2, IL2RA, IL7, IL7R, IQGAP3, ITGB5, ITLN1, KCNAB1, KCNJ5, KCNMA1, KIF11, KIF15, KIF18B, KIF20A, KIF23, KIF24, KIF4A, KIFC1, KITLG, KLHDC8B, LAG3, LAMC1, LCA5, LGALS3BP, LGMN, LHFPL2, LILRB5, LMLN, LPAR5, LPL, LRP11, LRRC2, LYVE1, MACC1, MAD2L1, MAN1C1, MAP1LC3C, MAP7, MAPK13, MARCO, MCM10, ME1, MELK, MKI67, MME, MMP14, MMP2, MNS1, MPC2, MRO, MS4A4A, MYBL2, MYZAP, NCAPG, NCAPH, NDC80, NEK11, NEK2, NEURL1B, NHLRC3, NIPA1, NPHP1, NQO1, NR1H3, NRP1, NRP2, NUAK1, NUF2, NUPR1, NUSAP1, OIP5, OLFML2B, ORC6, P4HA1, P4HA2, PAPSS2, PCLAF, PDCD1LG2, PDPN, PEX11A, PGM2L1, PIMREG, PIR, PKD1L3, PKMYT1, PLA2G15, PLCD4, PLEK2, PLK1, PLTP, PMP22, POGLUT3, POLQ, PRC1, PRDX1, PRELID3A, PRKN, PROS1, PRXL2A, PTGR1, PTMS, PTPRM, PTPRN2, PTTG1, PXDC1, RAB3IL1, RAB42, RAD51, RAD54B, RAD54L, RASGRP3, RBP4, RGL3, RIMS3, RNASE1, RND3, RPS6KL1, RRAGD, RRM2, S1PR1, SAMD4A, SCARB2, SCD, SCIN, SCN1B, SCN9A, SDC3, SELENOP, SFXN2, SGO1, SGPP1, SHE, SKA1, SLAMF8, SLC16A10, SLC18B1, SLC1A3, SLC22A23, SLC2A5, SLC40A1, SLC41A2, SLC7A8, SLCO2B1, SMPDL3A, SNED1, SPAG16, SPC24, SPP1, SPTLC3, SSPN, ST6GAL1, STEAP3, STOM, SUCNR1, SV2B, TBX1, TCEAL9, TCF19, TCN1, TCTN1, TDRD10, TFPI, TIMD4, TIPE3, TK1, TLR3, TMEM106C, TMEM117, TMEM119, TMEM37, TMEM67, TNFSF18, TNS3, TOP2A, TPBGL, TPX2, TREM2, TRIM47, TRIP13, TSPAN13, TSPAN15, TSPAN4, TTK, TUSC1, UBE2C, UGCG, UHRF1, VAT1, VMO1, VSIG4, WDR76, ZKSCAN4, ZNF367, ZWINT

Column: jciinsight-5-141115-s122.xlsx-Lists_of_gene_signature-Unnamed_6
Caption: Supplemental Table 2
Genes (345): ABCC6, ABTB3, ACAP1, ACOX2, ACVR2A, ADAM12, ADAM19, ADAM8, ADAMTS1, ADGRE3, ADORA2B, AFF2, AFG2B, AHNAK2, AKNA, ALDH1A3, ALPK2, AMOTL2, ANKLE1, AOAH, AOC3, APOBR, ARAP3, ARHGAP24, ARHGAP29, ARID3B, ASAP3, ASGR2, ATP2A3, BICC1, BTBD19, C10orf105, C11orf21, C12orf57, C17orf107, C19orf38, C20orf204, CA12, CACNA1D, CACNB1, CAGE1, CATSPER1, CBFA2T3, CCDC122, CCDC136, CCDC69, CCDC88B, CCDC88C, CCIN, CCN2, CCN4, CCR2, CCSER1, CD101, CD1C, CD1D, CD2, CD248, CD300E, CD300LB, CD52, CD69, CDA, CDC42EP2, CDC42EP3, CDH2, CEACAM19, CERS4, CFP, CHI3L2, CHRNA10, CHST2, CLCF1, CLEC12B, CLEC4D, CLEC4E, CLEC5A, CLSTN3, CLTCL1, CLU, COL4A1, COL4A5, COL6A2, COL9A2, COXFA4L3, CRABP2, CREB5, CRISPLD2, CSF3R, CX3CR1, CXorf65, CYFIP2, DBN1, DDN, DDR2, DMKN, DSG2, ECE1, EDA2R, EREG, ERMN, F5, FAAH, FAM117A, FAM117B, FAM171B, FBLN1, FCAR, FCN1, FLT3, FOSL2, FPR2, FRY, FUT7, FYN, G0S2, GAPT, GARIN4, GATA6, GDPD5, GJC2, GLT1D1, GNLY, GPC4, GPR18, GPRC5A, GPX7, GZMK, HAL, HAS1, HCAR2, HCAR3, HDAC9, HES1, HP, HRH2, HSH2D, ICAM3, IFITM1, IL18R1, IL19, IL31RA, INSIG1, INSL3, IPCEF1, ITGA1, ITGA7, JAML, KBTBD11, KCNA3, KCNH3, KCNJ15, KCNK7, KCTD15, KDM6B, KDM7A, KHDRBS2, KSR1, LDLR, LEKR1, LGALS12, LILRA1, LILRA2, LILRA3, LILRA5, LMTK2, LOC728392, LRIG1, LRRC32, LRRC75A, LRRK2, LYST, LYZ, MAP3K7CL, MARCKSL1, MCEMP1, MEFV, MGAM, MICAL2, MPP3, MPP7, MROH6, MTHFS, MTMR11, MXD1, MXRA5, MYB, MYCL, MYOM1, NABP1, NAMPT, NBEAL2, NBPF10, NDRG2, NFE2, NFXL1, NHSL2, NLRP1, NLRP12, NME8, NNMT, NOL4L, NOSTRIN, NR4A3, NRGN, NTNG2, NTSR1, OLFM1, OSM, P2RX1, P2RY2, PABPN1L, PADI2, PARD3, PCSK5, PDE6H, PELI2, PHLDA1, PHLDA2, PHLDB2, PID1, PIEZO2, PIP5K1B, PKP2, PLA1A, PLAC8, PLCB1, PLD4, PLEKHG2, PLK2, PLXNB1, PODXL, PPIF, PPP1R16B, PRAM1, PRDM8, PRKCQ, PROK2, PRPH2, PRR7, PTPRE, PTX3, PYGM, QPCT, QTGAL, RAB11FIP4, RAB37, RAB3A, RAB3D, RAB44, RAC2, RASD1, RETN, RGS14, RGS2, RHOF, RIN1, RIPOR2, RUFY4, S100A12, S100Z, SCARF2, SDC2, SEC14L2, SELL, SEMA4D, SERPINB2, SETBP1, SH2D3C, SH3BP4, SIRPB1, SIRPD, SLC22A13, SLC22A4, SLC24A4, SLC25A37, SLC37A3, SLC4A4, SLCO4C1, SMAD3, SMAD6, SMARCD3, SNAI1, SOCS1, SORCS2, SOX4, SPACA6, SPAG17, SPATC1, SPIB, SPINT1, SPN, SPOCK1, SREBF2, SRGAP1, ST6GALNAC3, STEAP4, STK17B, SVIL, SYCP2, SYCP2L, SYNJ2, SYNPO2, SYTL1, TBL1X, TEKTIP1, TESC, TESMIN, TEX14, THAP2, THBS4, TJP1, TLR10, TMEM154, TMEM170B, TMEM71, TMEM88, TNFAIP6, TNFSF14, TNNI2, TNNT1, TNNT3, TOP1MT, TOX, TRAF1, TRAF3IP3, TREM1, TREML2, TRERF1, TSPAN32, TSPOAP1, TUBA4A, VASN, VCAN, VDR, VIPR1, VSIR, WDR74, ZAP70, ZBP1, ZBTB16, ZDBF2, ZNF507, ZNF697, ZNF827
